Paper: PMC8551180
Gene lists read by software from the paper's tables and supplementary files (Rummagene). Names were converted to human gene symbols, whatever the organism studied; row order is not kept.

Column: 41420_2021_703_MOESM10_ESM.docx-0-Gene_symbol
Caption: MeRIP™m6A Kit (Millipore, Germany) was used for the MeRIP assay. Briefly, a total of **1**  supplementary table 1
Genes (7): YTHDF1, IGF2BP1, GAPDH, RBM15, YES1, ARL1, IGF2BP3
